Paper: PMC10197899
Gene lists read by software from the paper's tables and supplementary files (Rummagene). Names were converted to human gene symbols, whatever the organism studied; row order is not kept.

Column: ijbsv19p2515s4.xls-Table_S3-GENES
Caption: Supplementary table 3  Click here for additional data file
Genes (183): CD44 CHRDL2 STAMBPL1 THSD4 SNTB1 CNKSR3 NDRG1 ARHGAP26 BCR PDGFD GPM6A TPM4 ELN INSR SAT1 RAD51B CPE ATP8B4 FAM171A1 TMTC1 ABCC4 NAMPT PRLR EVA1C NOX4 COL12A1 FOSL2 DAPK1 NFATC2 SLCO3A1 ATP1A1 ADAMTS9 RUNX1T1 LINGO2 SEMA6D CRIM1 FOS TOX SOX4 POSTN COL6A3 PGR IFI16 ZNF608 CAMK2D FOXO1 TPO SPC25 ELMO1 ABL2 ESR1 LEF1 MCTP1 MEIS1 SELE FOSB PRICKLE2 PTCHD4 SYBU PLPP3 LYST SNTG2 ENPP2 ABCG2 FAR2 MYH11 SPP1 SEMA3D AFF3 MAST4 RFTN1 IQCJ-SCHIP1 APCDD1 SGCD COL4A6 DLGAP1 ATP8B1 CALCRL RP1 SHOC1 ARHGEF3 SLC2A3 PPM1D HIVEP2 ITPKC NCAM1 AKAP12 VCAN ABLIM1 UNC5D NHS ITGA8 BCL2L14 HIPK3 STXBP6 EMP1 PLA2G4A SYT1 AHNAK KCNMA1 SMOC2 EGR1 EDNRA KLF2 RPL10 KLHL13 TGFBR3 STOX2 LMNA COL15A1 VCAM1 FLRT2 RORA SIK3 SLC24A3 CCDC178 ARID5A FNIP2 ARID5B IL1R1 NR4A1 MIDN SLCO2A1 ADAMTS1 CPXM2 NAV3 MMRN1 EXT1 KCND2 IVNS1ABP PRR16 DDX5 ZFP36 PDZRN3 SOCS3 MID1 SNCA TRABD2B GPCPD1 ESR2 FGF13 RFX2 ZNF385D COL4A5 DPP6 ZSWIM6 ATF3 GNA14 DCP1B SYNE2 SYNE1 PLEKHA7 CLIC4 GALNT13 SLC9A9 ADAM12 RYR2 YBX3 PTGER3 PRDM1 CDH11 KCTD8 SCIN FOXO3 CDKN1A CTTNBP2 ACTA2 HOXD10 GLIS3 DLC1 SSBP2 ARSG ANKUB1 ANGPT2 SPRY1 NUAK1 PLCXD3 YPEL2 MAP2 RYR3 DPYSL3 CCDC171 LRRC7

Column: ijbsv19p2515s3.xls-Table_S2-GENES
Caption: Supplementary table 2  Click here for additional data file
Genes (371): ACTA2 LAMC1 CCDC136 CLSTN2 KIF1B TNXB GRK5 ZFPM2 RPL10 CDC42EP3 NDST4 LTBP1 COL4A5 LRRTM4 SLC24A3 COL12A1 SPOCK1 PICALM P3H2 MYH9 CORO1C PDE3A CAMK2D RBMS2 PDE10A INKA2 PDLIM1 PPFIA2 MAML2 RORA MBNL1 ARID5B DENND5B SFRP4 FRY GAREM1 MICAL2 TPM1 OTUD7B SASH1 CALD1 BCL6 TXNRD1 CCDC171 LRRC7 CREB3L2 MAP3K8 IGFBP7 BDNF MOXD1 UBE2G1 ARHGEF12 LRP12 PTPRD PKD2 LATS2 CORO2B TSC22D1 CREB5 ATP8B4 CD44 BAG2 CAB39L PRKAA2 SINHCAF LBR MYO1D RND3 DPP6 EEF1A1 TMTC2 PRKCA MITF EXOC4 AKAP6 ZRANB1 ASB5 TRPC6 SWAP70 FSTL1 PTPN14 MTUS2 TGFBR1 ATP10D RRAS2 NABP1 MAFK RSPO3 THSD4 ITIH5 RASAL2 INPP4B NAV2 KLHL13 MAGI1 RAD51B IGFBP5 RCAN2 ST3GAL1 HTR1E SPCS3 VIM FLNC ZSWIM6 PLEKHH2 TNS3 HOOK3 ATP1B1 NHSL2 PCP4 SLC35F4 RUSC2 HUNK NID1 SAMD4A PARD3B KLHL4 TRPC4 LUZP2 HEPH CNNM2 ELF1 CCBE1 MASP1 RXFP2 KCNIP4 ACTN1 TAOK3 XYLT1 NT5C2 CEMIP DCP1B SIK2 FAT1 DCX TNC HERC5 DCLK2 LENG8 RAP2C FARP1 CNN1 SNX25 PDE8B PDLIM3 DDAH1 LMOD1 ESR1 PTCHD4 ZNF385B SLCO3A1 RNF144A ITSN1 TGFBR3 DES LAMA4 REPS2 KHDRBS2 SMOC2 CLIP1 COL6A3 KCNE4 UGP2 CAB39 NTRK3 GCNT1 PPP1CB PTBP2 ABLIM1 ANKUB1 MAP4 ADAM33 DOCK11 UNC5D DUSP16 RNF115 EOGT GARNL3 KCNN2 COBLL1 ULK4 NCAM1 SRPK2 THSD7A CPED1 CHRDL1 FRMD4A ANTXR1 SMURF1 EXT1 SHOC1 CHRDL2 DNAH14 OGN GLIS3 PLP1 CCSER1 FNDC3B MGST1 CMSS1 KCNMA1 CSRNP3 TSPAN5 KLF7 PRLR PCDH11X NHSL1 ADGRL3 PACS1 PLA2G4C DLGAP1 PALMD ARID5A PRKD1 GLS AKT3 VGLL3 RPL41 ITGA9 PLA2R1 FOCAD LSAMP SATB2 DPP10 HIVEP3 KLHL29 YAP1 LRMDA CRIM1 GALNT18 CCN1 ZHX3 PTPRR MYOF TGFB2 FRMD6 CXCL12 CCDC80 TSC22D2 INSR LDLRAD4 AR PPM1L GRIA2 ANK2 CADPS2 JAZF1 EBF1 STARD13 NBEAL1 MORF4L2 TRIM13 CBR4 RBM6 BACH2 PBX1 ADAM12 CHST11 PCBP3 TMEM178B GAB1 AMOTL2 SIPA1L1 B3GLCT PDE1A IMMP2L GNA14 RNF144B STAMBPL1 ZNF521 CSMD1 TMEM245 FERMT2 FAM9B PTPN11 WDFY3 ARHGEF3 RAI14 CLCN5 BCAT1 VPS13A CTNNA3 PAMR1 PLA2G4A THBS1 MRTFA TNS1 SFRP1 LRFN5 UST TAGLN FHOD3 DENND2B SAMD3 CELF2 SOX4 GBE1 POSTN LIPI LRIG1 PLEKHG4B RFX2 DOK6 MAGI2 COL1A1 MAPK10 NCALD EDNRA KIF13B HTR2B RGS5 CADM2 PIK3R1 PLCE1 SLC22A3 MYOCD ALCAM PAPPA SULF1 FMNL2 FAM227B ACTG2 RNF150 CCN2 FREM1 UBE2H LONRF2 CLEC2D CPEB2 HAND2 DOCK3 ARMC9 PRKG1 RYR2 L3MBTL4 CLMP MYO1B SPECC1 FNBP1L COLEC12 LIMA1 SH3D19 REV3L KCNT2 RAP1A LRRTM3 CPA6 RNF216 PTGER3 FMN2 CNKSR3 CLIP4 HS6ST3 SIK3 COL4A6 TTLL7 NEXN LDB2 CTIF GALNT13 CUX1 TRPS1 FGF7 PAM DIAPH3 IQCJ-SCHIP1 CTNNAL1 WWOX ACSL4 ADGRE5 EYA1

Column: ijbsv19p2515s2.xls-Table_S1-GENES
Caption: Supplementary table 1  Click here for additional data file
Genes (285): ZNF519 FOSL2 TUBE1 CRIM1 EPHB1 EBF1 FOXP2 WEE1 PKD2 DMD ADAMTS9 LRRTM4 TRHDE CSRNP3 LTBP2 CADPS2 TGFB2 RND3 PLXNA4 CBR4 CERS6 CNN1 WWOX RRAS2 EXT1 GRID1 SFRP1 ULK4 PLOD2 RNF115 HSPH1 PALMD PAK3 NCALD PLXNA2 RCAN1 ARID5A LSAMP PTGER3 RFX2 ABLIM1 UTRN YAP1 CACNA1D PDE8B CHRM2 COL12A1 ZDHHC14 STK38L TJP1 NRG1 ARMC9 STARD13 GBE1 TMTC2 DCP1B MBNL2 CCN1 ACTC1 KLHL13 TAOK3 BCL6 MACROD2 CBLB ITGA9 IQCJ-SCHIP1 KCND2 PRELID2 LRRFIP1 GALNT13 KCNN2 HOXD10 DUSP1 TTLL7 CAMK2D COL14A1 ANGPT1 KCNIP4 DAPP1 MYO1D SFRP4 PDE4D CAB39 ADGRE5 CCN2 SYT1 GALNT18 ACTG2 KIF13A CTTNBP2 TXNRD1 ANKUB1 PAWR NR4A3 EGFR GRIA2 CTIF PTCHD4 FOSB VEGFA KLHL29 TRIO KCNE4 SHOC1 DIAPH3 PAMR1 CCDC50 SHROOM3 GOLM1 DEPTOR ARHGAP24 COLEC12 PCDH7 JUND ANXA1 PRLR PRR16 SLC24A3 CDH11 FAM9B TMOD3 CTNNAL1 PTBP2 PDLIM1 LBR ASB5 NHSL2 DES PRKD1 AAK1 RARB GNA14 RIPOR2 TSPAN5 SPCS3 TMTC1 SMS COL6A3 CCDC171 CREB5 PTPRD TGFBR1 SPOCK1 RAP1A PDE1C TNFRSF11B THBS1 CHRDL2 INPP4B BDNF CDC42EP3 FLNC SNX25 NR3C1 TAFA5 LDB2 RAB31 FOXO1 NFIB MRTFA CPEB2 SLC26A7 COL4A6 GSE1 ITGA11 PAG1 HSPA1A FRMD6 KLF6 MSR1 DLGAP1 HPGD MAGI2 MGP LRRC7 AKAP6 MAP3K8 DIAPH2 DAB1 LHFPL6 RAD51B SAMD4A EVA1C PDLIM3 CPED1 ALCAM PDCD4 OSBPL1A SH3D19 PLCL1 COL27A1 CPEB4 CUX1 EOGT TNC THRB TSC22D2 STAMBPL1 CLIC4 LIPI SSH2 DOK6 PTPRM DNAH14 LMCD1 ATF3 PRDX6 NREP TIMP3 ARID5B WNT5B PLCE1 COBLL1 DCX UNC5D MAP1B AHNAK ACTB TRPC4 CD44 EGR1 ANKS1B TSC22D1 CAV1 TENM1 HMCN2 RAB23 SPSB1 PDE10A GAREM1 HTR1E SEMA5A CRY1 NRXN3 CNKSR3 PLEKHG4B UBC ATP8B4 ITIH5 RASSF8 LTBP1 TNS3 SGMS2 PLA2R1 CEMIP CYFIP2 SMOC2 GLIS3 FOS PDLIM5 ATRNL1 VGLL3 SLIT2 MYOF ALDH1A2 KLF7 SERPINE1 DOCK5 PCDH11X FAM227B ERRFI1 IGFBP5 HEPH CDK6 CHRDL1 JAM3 CDH13 INKA2 HUNK ANO1 NR4A1 NEDD9 COL4A5 LIMA1 TPM4 EDNRA GCNT1 ZFPM2 HSPB1 PRKG1 PRKCA LAMC1 SIK3 SLC35F4 CELF2

Column: ijbsv19p2515s5.xls-Table_S4-GENES
Caption: Supplementary table 4  Click here for additional data file
Genes (132): MYH9 HPSE2 CREB5 CNN1 NEXN NOX4 CRIM1 COL3A1 ANK2 DDX5 SULF1 B2M FRMD4B NKAIN2 KCNMA1 STXBP6 SLCO2A1 EGFL7 MYO1D DOCK3 RPL41 BACH2 PCSK5 IVNS1ABP RPL10 BMP6 RYR2 NRG3 BCR SMOC2 TPM1 APCDD1 GSE1 TTLL7 LPAR6 JUND SHANK3 RAB11FIP3 PDE3A ANKRD11 VIM UNC5D COL1A1 SAMD4A PDE1A IGF1R CHRDL2 KLHL13 TPM4 PKD2 TAGLN RAD51B ARHGEF28 RYR3 EFNA5 ABCB1 SLC2A3 ZNF385B MPP7 ANGPT2 ABCG2 SEMA3D EXT1 EPS8 SPC25 MITF CCDC171 DMD TXNRD1 SSBP3 CELF2 ACTN1 CALD1 CNKSR3 CUX1 DOCK5 NXN PDLIM3 YAP1 ABR MECP2 TMTC1 CD44 ELN FOS SHOC1 EDIL3 TNC FERMT2 PCDH11X CGGBP1 LRRTM4 PTGER3 EEF1A1 MMRN1 HIVEP3 ADAM12 STOX2 EPAS1 GNA14 COL4A6 CCDC178 BCL2L14 ATP8B4 WNT5B ADGRG6 SLC24A3 ANKUB1 RUNDC3B DPP6 ITGA8 KCNE4 RRAS2 TNXB CDH11 SKI COBLL1 ZFPM2 ABCC4 CDH2 SLC39A10 PDE5A CCDC3 LENG8 RFX2 ESR2 TSPAN9 PTCHD4 FLRT2 CMIP KLHL29 NDRG1

Column: ijbsv19p2515s6.xls-group_dif_smooth_12-GENES
Caption: Supplementary table 5  Click here for additional data file
Genes (46): PLXNA4 SULF1 COBLL1 ACTB THBS1 SHROOM3 SLIT2 ATF3 HSPB1 CCDC171 TNFRSF11B RCAN1 ADAMTS9 FLT1 FLNC DAPP1 MT-CO1 ADAMTSL1 EMP1 ENPP1 MEIS1 ZNF385D NAV2 DES CRIM1 ARID5A EMCN NR4A1 NRXN3 ALCAM SERPINE1 GPC6 ACTG2 EGR1 CNN1 PDLIM3 RAD51B DOCK3 SLC35F4 SLCO2A1 PRICKLE1 RPS27 DIAPH3 SLC24A2 CTNNA3 LRRTM4
